Paper: PMC9602794
Gene lists read by software from the paper's tables and supplementary files (Rummagene). Names were converted to human gene symbols, whatever the organism studied; row order is not kept.

Column: ijms-23-12270.nxml--LOX_Isoform
Caption: family members are widely distributed in human tissues where they have different expression patterns (**Table 1**)  RNA-seq of lysyl oxidase in normal tissue samplesLOXLOXL1LOXL2LOXL3LOXL4
Genes (5): LOX LOXL1 LOXL2 LOXL3 LOXL4
